Paper: PMC7325882
Gene lists read by software from the paper's tables and supplementary files (Rummagene). Names were converted to human gene symbols, whatever the organism studied; row order is not kept.

Column: fgene-11-00569.nxml--Overlap_genes
Caption: etc. and five CNVs located in the upstream or 5’UTR of gene (ABCG2, etc.) (**Table 1**)  Integrative analysis annotated candidate genes (top five) of sheep traitsMYLK3TTC29HERC6ABCG2RUNX1
Genes (5): HERC6, TTC29, ABCG2, MYLK3, RUNX1
